Gene lists read by software from the paper's tables and supplementary files (Rummagene). Names were converted to human gene symbols, whatever the organism studied; row order is not kept.

Genes (18): B2M C2 CSF1 CXCL11 CXCL9 HPRT1 IFRD1 IRF7 LGALS3BP MX2 NPC1 PSMB9 PSME1 TAP2 TAPBP TIMP1 TRAFD1 ZBP1
Column: oncotarget-09-25751.nxml--Symbol
Caption: in lungs as described in our previous studies [5–6]. Detection probes for human (Table **1**)  Human marker genes and internal standard gene for the safety evaluation of influenza vaccinesCXCL11CXCL9ZBP1MX2IRF7NPC1TAPBPCSF1TIMP1TRAFD1LGALS3BPPSMB9C2TAP2IFRD1PSME1B2MHPRT1

Paper: PMC5995229
